Gene lists read by software from the paper's tables and supplementary files (Rummagene). Names were converted to human gene symbols, whatever the organism studied; row order is not kept.

Genes (16): BDNF, CCND1, CDH1, CDKN1A, DNMT1, EZH2, GAPDH, HDAC1, KDM1A, NEFL, NEFM, NEUROD1, SMAD2, SMAD3, SMAD4, TUBB3
Column: Table_2.DOCX-0-Gene
Caption: was used as a loading control. Primers for each detected gene are listed in **Supplementary Table 2**  Click here for additional data file

Paper: PMC6510286
